Paper: PMC11911456 (part 2 of 2)
Gene lists read by software from the paper's tables and supplementary files (Rummagene). Names were converted to human gene symbols, whatever the organism studied; row order is not kept.

Column: 41420_2025_2382_MOESM3_ESM.xlsx-BioGRID_RAD51_-_Nov23-INTERACTOR
Genes (221): CHEK1, CTCF, PTEN, TIPARP, RPS4X, CSNK2A1, MYH11, RAD54B, BCL2L1, HNRNPC, CHD3, EGFR, PCSK1N, NXF1, MSH4, GTF2H1, NAT2, ST14, RAD54L2, POLA1, PRSS1, TSGA10IP, FANCA, DCD, SNRPD1, NUP43, ESR1, PHF21A, DSP, POLK, IL24, FANCI, SUMO1, SWI5, MDC1, DNA2, DNAJA3, SERPINB12, RELA, DSG1, SP1, FIGNL1, PCNA, FLNA, ITIH5, HMGXB4, UGGT1, PIAS1, CRYAA, KEAP1, CBX4, UGDH, BCR, H2BC3, RAD51D, ARID2, TUBGCP2, TEAD1, HSP90AA1, ACACA, EIF2D, KIF21A, MCM8, CEBPB, BCCIP, PDS5B, RECQL5, UCHL3, UBE2I, PML, MAPK8IP3, CDC42, RPL31, DMC1, RNF20, SLC33A1, EIF4G2, KRAS, NELFB, BRCA2, USP10, BRCA1, CASP8AP2, KDM1A, UMPS, RAB5C, MND1, MSH6, PIAS4, CDH13, TP53BP1, NAF1, CIT, ABL1, MYCBP2, RNF115, HUS1, DUSP21, HSPA8, EHMT2, VIM, HSF2BP, LRP8, USP21, MORF4L1, DDB2, RFWD3, CXXC4, TOP3B, HECTD1, CSNK2B, SIRT2, IGBP1, RIT1, SQSTM1, RAD51, FABP5, CSTA, ATRX, RPA3, SNX32, RAD51B, PFN1, PPP3CB, WRN, FANCD2, INO80, HSFY1, PTTG1, TFPT, RPS19, PLK1, NUCLEOLIN, TUBB8, TPT1, EVL, WDR48, MSH2, AICDA, ERCC2, RNASEH2A, BARD1, SFR1, SWSAP1, TERF2IP, CDC73, XRCC2, XPO1, HSPA1A, TFF1, TRIM36, SPRTN, MMS22L, RABEPK, CCND1, GMEB1, RPA2, MCM9, PSMC3IP, SPIDR, TOPBP1, GOLGA6L2, MAP1LC3A, SNRPD3, SUMO2, KHDC1, PPP2R1A, ZDHHC17, SETD2, CAB39, POLN, CTBP2, ENAH, RTEL1, RAD51C, RAD18, CDH11, BLM, MCPH1, TOPORS, RCOR1, TDG, IRS1, RAD51AP1, SNRPB, RAD51AP2, BRCC3, HDAC1, ATM, TIMM13, LMNB1, ACTR8, TRA2B, BRD9, TGFB1, RAD52, NBN, HMG20A, KRT38, EP400, PARPBP, PALB2, ULK1, HNRNPA2B1, ERCC5, MCM3, GRB2, RNF180, TUBA1A, VASP, TUBA1B, UHRF2, NMRAL1, XRCC3, POLD1, CASP3, CST6, SPTA1, TP53, TUBG1, RPA1

Column: 41420_2025_2382_MOESM3_ESM.xlsx-BioGRID_ATM_-_jan24-INTERACTOR
Genes (286): KPNB1, RAD51, RNF126, E4F1, MLNR, TAF1, CHD4, KAT5, TP53BP1, SNX6, LMNA, ACKR5, TELO2, BAG6, BANP, PELI1, PRKCA, GCGR, XPA, RRM2B, HTR6, PIDD1, UCK1, APLNR, NREP, NPM1, SMARCB1, FEN1, HNRNPUL1, BSG, EP400, DCK, C5AR2, VHL, CDK9, CHEK2, PARP1, BRCA2, FECH, MDC1, ZRANB1, MT-ND4, PAN2, EIF3E, MINK1, TRIM28, DAXX, KPNA5, RPA1, MDM2, POLR2A, CDKN2C, EIF4EBP1, USP28, H1-2, ACTL6B, RPS6KA1, TRAF6, ATRIP, CD274, MSH6, SIRT7, PCNA, RFC1, BCAS3, PPP2R5C, RNF40, NKX3-1, DCAF13, TDP1, TP53, XPC, RHEB, NPTN, KPNA1, LPAR4, AP3B1, E2F1, PTPA, PIM1, ABL1, USP34, TGOLN2, HDAC6, COPS5, TOPBP1, PPP1CC, NFE2L2, RNF123, TERF2, BCL10, DCLRE1A, ATM, CBL, HDAC1, WRN, RAP2A, DYRK2, ADGRG2, MAP3K4, CSNK1D, IL24, TCL1A, GAPDHS, BHLHE41, USP37, CXCR3, ATF2, RIGI, LPAR6, RANBP9, ZEB1, SNAI1, MTMR3, H2AP, CTTN, CTDP1, MAPK14, MLH1, MAPK8, POLL, DDX1, IKBKG, MAP1S, ZNF148, BRAT1, SRSF8, CDX2, MAP3K7, RSF1, IL6R, ESRRG, RAD50, PRMT8, HCST, FANCD2, BAZ1B, SMARCA5, SCN2B, TAOK3, RBBP8, MED1, OSGIN1, EXO1, PPP2R1A, PPP1CA, TXN, SNW1, GNA11, SMO, NDUFA8, ALB, NMUR1, MAGEC2, CREB1, CHUK, DRD4, CDKN1A, NOLC1, TTI1, TFF1, RPA2, UNC93B1, H3C1, DCLRE1C, ATG16L1, RPL11, KDM2A, FOXO1, GPR17, RAD17, PRKDC, GMNN, BLM, C5AR1, IKBKB, ERRFI1, MTA3, MTRR, HIF1A, SLC22A4, HSPA8, UCHL3, ESR2, CUL3, NR4A1, WWOX, STK11, NPY2R, BRD4, EDEM1, ELAVL1, EFNA4, TRIM67, YWHAZ, UTP15, SPSB1, CYB5B, PTH1R, HLA-A, CD99L2, DNAJC7, NHEJ1, SMC3, IK, SMURF2, FANCI, P2RY10, MCPH1, FPR1, TPSAB1, MRE11, SMARCA4, RPS6KA3, ZER1, P2RY8, TOP1, CRX, CHEK1, BRCA1, LCOR, NAT2, LRRC25, PPP2CA, CXXC5, STAU1, TPT1, EDNRB, XRCC5, SPOP, OPRM1, MAS1, NBN, SKP2, KAT8, KPNA3, NSD3, AVPR2, CDC6, P3H2, LIG4, ATR, AMIGO1, NRDC, MSH2, RELA, ATMIN, PTCH1, AVEN, TOP2B, HUWE1, NOD2, RASSF1, PTH2R, OCIAD1, OPALIN, TERF1, SMC1A, SOCS1, SMAD7, BAZ1A, CD80, PER3, SREBF1, RNF20, TRIM29, CD70, MCM2, SETD2, ACVR1, SIM2, APEX1, FOXO3, RBM47, NOP53, TRIM37, MAPK1, CXCR4, GPR45, KDM6A, ZNF821, RPL5, SIN3A, BMI1, AP1B1, PEX5

Column: 41420_2025_2382_MOESM3_ESM.xlsx-BioGRID_ATM_-_jan24-Funrich_conversion_1
Genes (291): PCNA, ZER1, FANCI, HIF1A, RPS6KA1, C5AR1, MCM2, KPNA3, KAT5, FPR1, CD99L2, SMO, DCLRE1A, SMARCA5, LMNA, BRCA2, EP400, RNF126, MED1, TFF1, SNW1, UNC93B1, RPS6KA3, NMUR1, RNF123, CREB1, TELO2, ABL1, SIM2, NRDC, DCAF13, SOCS1, BRD4, RHEB, NOLC1, RSF1, COPS5, BRAT1, ACTL6B, H3C1, TAOK3, ATR, UTP15, SMARCA4, PAN2, PPP2CA, ELAVL1, RIGI, BAG6, MAP3K4, LPAR6, CBL, BANP, DCAF1, RANBP9, ATMIN, PPP1CA, YWHAZ, CXXC5, ZRANB1, SRSF8, SMURF2, CYB5B, SMAD7, BCAS3, RRM2B, NDUFA8, BRCA1, TOP1, RNF40, BMI1, XPA, DCK, MLH1, SKP2, C5AR2, OCIAD1, XPC, TRAF6, TPSAB1, IL24, OSGIN1, AP1B1, MRE11, USP37, ZNF148, RPA1, GAPDHS, TTI1, IL6R, PARP1, PPP2R5C, NREP, PTCH1, TERF2, PTPA, AVPR2, HLA-A, OPRM1, MAPK14, TERF1, IKBKG, RBBP8, FOXO3, KPNA1, ALB, TOP2B, APLNR, MAPK8, TRIM29, EIF4EBP1, CHUK, TP53, FECH, POLL, EFNA4, LIG4, MDC1, CDKN1A, KPNA5, EIF3E, NHEJ1, P3H2, MSH2, STAU1, MT-ND4, ATRIP, ZNF821, SMC1A, TXN, MAPK1, VHL, CHEK1, GCGR, CRX, HUWE1, H1-2, SIN3A, SETD2, AVEN, NAT2, TCL1A, NPM1, TGOLN2, TRIM37, PTH2R, CDKN2C, RAD50, MDM2, RPL11, KAT8, GPR45, CXCR4, SREBF1, E2F1, TP53BP1, CTTN, ATG16L1, RPA2, CTDP1, ADGRG2, NR4A1, PEX5, CD70, SPSB1, PRKN, RASSF1, MTMR3, DCLRE1C, BCL10, BSG, WRN, NPTN, POLR2A, LRRC25, FOXO1, MAGEC2, RPL5, RAP2A, LCOR, H2AP, DAXX, SMC3, BAZ1B, PER3, NKX3-1, CDC6, HDAC1, PPP2R1A, CDX2, FANCD2, OPALIN, ATF2, ESRRG, IK, CD80, HTR6, CHD4, SPOP, NOD2, H2AX, XRCC5, KDM6A, NFE2L2, RFC1, AMIGO1, STK11, BAZ1A, TRIM67, ACKR5, CSNK1D, DNAJC7, MTRR, UCK1, USP34, IKBKB, RNF20, CXCR3, MINK1, HCST, AP3B1, HDAC6, MLNR, NBN, TPT1, MAP3K7, PRKCA, CD274, TAF1, PTH1R, MTA3, NSD3, TRIM28, SCN2B, GMNN, PIM1, PPP1CC, KPNB1, SLC22A4, ZEB1, E4F1, DDX1, MAP1S, ATM, RAD51, LPAR4, TDP1, PIDD1, ERRFI1, ACVR1, MCPH1, WWOX, KDM2A, FAM234A, MSH6, SNX6, PELI1, DRD4, EDNRB, SIRT7, CDK9, USP28, BHLHE41, RBM47, MAS1, NPY2R, RELA, EXO1, P2RY8, P2RY10, GPR17, TOPBP1, UCHL3, DYRK2, NOP53, HNRNPUL1, SNAI1, ESR2, RAD17, GNA11, BLM, HSPA8, APEX1, PRMT8, FEN1, SMARCB1, PRKDC, CHEK2, EDEM1, CUL3, VIRMA

Column: 41420_2025_2382_MOESM3_ESM.xlsx-BioGRID_ATR_-_jan24-INTERACTOR
Genes (208): EDA, ZDHHC18, BAG2, E2F1, YBX3, PALB2, AIRE, HSPA4, RAD17, FBXO32, USP20, RHOF, CCDC142, CYB5B, ARHGEF1, SSR2, HELQ, FANCA, OPALIN, FANCD2, HTR6, XRCC5, FXYD6, VASN, HLA-C, CDK9, E4F1, TIPARP, TERT, PLEC, FAM133B, CDKN2C, OPRM1, NCOA2, TPST2, CLSPN, ARRB1, CA14, CHEK2, CCNB2, VSIG1, ALDH3A2, PTGIR, MSH2, SEMA4C, HUS1, PPP5C, GYPA, LYPD3, CINP, BRD4, IFT20, NOSIP, ABL1, VSIG2, UHRF1, RAD1, MAP2K2, PA2G4, KRAS, CREB1, HDAC2, LRRC25, SIRT2, SPSB1, PMS1, TIGD5, EFNA5, IKBKG, MGARP, FAM174A, RPA2, BIRC3, HLA-B, SNIP1, TIPIN, BRCA1, CDC6, MTMR4, DCLRE1C, CHUK, RNF126, CXCR3, NEK1, MTA2, ART1, KIF14, HSP90AA1, RHEB, ETV1, TGOLN2, POU5F1, CHEK1, BSG, FXYD3, SYCP3, MCM2, H4C1, TELO2, LRRC31, MCM7, POLD1, TPT1, TMEM9, SOCS1, TACSTD2, MST1R, CDK2, AP3B1, AP1B1, EFNA4, CD70, CUL3, SPN, PLEKHA4, XPC, CEACAM21, TNFSF8, NPTN, RASSF1, GPR17, NCR3LG1, NBN, DDRGK1, BRCA2, EP300, CD80, GPR45, DCAF13, TP53, KLRD1, CDC42, BLM, CD226, INTS3, XPA, HDAC1, TNFRSF1A, GEMIN7, FKBP5, CEP164, RAD9A, CLTC, OSTM1, CD274, SCN2B, NT5E, SLC60A1, SNW1, FANCI, SCN3B, TTI1, BCAT2, GPR55, MTA1, PINK1, LDLRAD1, ETAA1, PLA2G4C, NPM1, SCARA3, WRN, RIT1, MSH6, ECSCR, MRE11, RPA3, PGRMC1, UHRF2, ACKR5, GPR12, CDC5L, ATM, B3GNT8, LIG4, TOPBP1, PPP2R3A, PBXIP1, RIGI, TUBG1, CHD4, DTL, UPF1, HCST, GYPB, POLN, MKI67, ATR, PIK3CA, CTBP2, ATRIP, RPA1, TP53BP1, MCPH1, MSH3, PDGFRB, PABPN1, EGFR, CDC73, PRKDC, SMC1A, CD40, ARSF, ALKBH4, CDKN2A, PVR, SIRT7, APLNR

Column: 41420_2025_2382_MOESM3_ESM.xlsx-BioGRID_ATR_-_jan24-Funrich_conversion_1
Genes (213): RHEB, WRN, VSIG2, MSH6, PABPN1, PLEKHA4, H2AX, CA14, LDLRAD1, AP3B1, OPALIN, UHRF2, CDK2, RAD1, NCR3LG1, ALKBH4, APLNR, FANCA, ART1, TERT, IFT20, CEACAM21, DDRGK1, CDC73, CDC42, ACKR5, RAD17, PLA2G4C, GEMIN7, DCAF1, MST1R, GPR12, H4C1, TPST2, NCOA2, CHD4, VASN, FANCI, PRKN, DTL, USP20, GYPA, MTA1, MKI67, TIPARP, RPA3, IKBKG, GPR55, CUL3, DCLRE1C, CD70, CCDC142, BSG, KLRD1, MRE11, NT5E, CLSPN, FANCD2, CD226, BRD4, GPR17, CDKN2C, FXYD6, SIRT2, CD80, TELO2, ARHGEF1, ATRIP, CDK9, RPA1, CDKN2A, EFNA4, OSTM1, CHUK, SLC60A1, VSIG1, CINP, HELQ, MCM7, PALB2, ATM, MAP2K2, PRKDC, BLM, CDC5L, CYB5B, LIG4, TUBG1, TACSTD2, CLTC, CHEK2, HUS1, HDAC2, PMS1, PPP2R3A, BIRC3, PINK1, RPA2, GPR45, SCN3B, HDAC1, TP53BP1, ARSF, HLA-B, CCNB2, HLA-C, CHEK1, HSP90AA1, EFNA5, PGRMC1, ETAA1, CREB1, TIGD5, TPT1, SIRT7, FBXO32, SOCS1, PLEC, AP1B1, EP300, PTGIR, SCARA3, CD274, GYPB, TTI1, INTS3, PDGFRB, HTR6, CXCR3, NBN, BRCA2, FXYD3, PPP5C, ARRB1, MCM2, SYCP3, LYPD3, E4F1, VIRMA, ABL1, FAM234A, PBXIP1, TOPBP1, RAD9A, SCN2B, HSPA4, TMEM9, POLD1, POLN, PIK3CA, EGFR, FAM133B, CD40, NOSIP, MSH3, TIPIN, MCPH1, XPC, HCST, B3GNT8, ALDH3A2, BAG2, ZDHHC18, OPRM1, SNIP1, CEP164, MGARP, MTMR4, SPN, XPA, EDA, NPTN, MSH2, SSR2, NEK1, SEMA4C, RNF126, CDC6, SMC1A, TGOLN2, POU5F1, ETV1, LRRC31, XRCC5, BCAT2, RIGI, UHRF1, PVR, AIRE, KRAS, TNFRSF1A, CTBP2, UPF1, KIF14, DCAF13, TNFSF8, RASSF1, TP53, ATR, RIT1, FAM174A, FKBP5, NPM1, SNW1, PA2G4, RHOF, BRCA1, ECSCR, LRRC25, E2F1, SPSB1, MTA2, YBX3

Column: 41420_2025_2382_MOESM3_ESM.xlsx-BioGRID_DNA-PKcs_-_jan24-AAR2
Genes (660): AIMP2, DGCR8, TIPARP, FKBP5, ARNT, ATP1A1, TRIM28, SYNE2, PPP2CA, SNAI1, RPA3, MKNK1, IQCB1, ELK1, PPP6R1, GRWD1, RFC2, ZNF598, CFTR, FN1, VHL, NKX2-1, STK38, KLRK1, PPP6R2, CCNF, EMC1, IFITM3, FBXW7, NUPR1, NPM1, NUCB1, NBN, BSG, PAN2, SMAD2, H3C1, CENPA, MYLK, NUCKS1, HLA-B, TOP2A, EPAS1, FOXC1, PRMT1, CDC34, ADAM11, H1-2, DGCR2, DIAPH1, DUSP2, UNC93B1, WWP2, SRSF1, DRD4, SLC15A3, KLRB1, LATS2, RUVBL2, AIRE, ARSF, ITGA4, POLL, PRKAB2, SF3B4, EDA, SPDL1, METTL3, CLK1, ANKRD28, LAMC3, FBXO6, PPP6C, RTCB, SNRPA1, LRRK2, TEK, FLNA, PRPF8, GPRC5D, PDX1, CTPS2, EIF2S3, TRIM33, ARHGEF6, TMPO, NUDCD2, VASN, KAT2A, TNFSF14, PHKG2, THRB, GSK3A, H2AZ1, KIR2DL4, LOXL2, GPR17, TYRO3, SEC61B, H1-1, SRP54, PKMYT1, PPP6R3, CDC5L, NUP35, APEX1, DHX38, ATG4C, AICDA, AKT1, CSNK1A1, MAP1B, ACTL6A, TPT1, CCNB1, SNRPD3, DUX4, PCBP1, TP53, JUN, SLC5A5, NTRK3, TPR, UHRF2, CRY1, PRPF19, FLT3, THUMPD3, MATR3, RNF4, POT1, FOXRED2, POLD1, EP300, HDGF, CHEK2, BRD7, ACIN1, ILF2, ITFG1, VRK1, CUL3, CLEC4D, RICTOR, RBMX, PARP1, MERTK, MAPK4, NR3C1, WDR5, RIPK4, OBSL1, CDC25A, NCOA6, ATRIP, AUP1, SKI, RPS6KL1, DYRK2, GSK3B, NCF2, H4C1, PTPN12, RPS6KA5, BRD4, EIF5, C5AR2, CREM, CLSTN1, UBE2O, BRCA1, AGR2, MAP2K7, SMARCAD1, TCF7L2, CHMP4C, AHSA1, ILK, PTPRU, ILF3, KCTD9, EPHA1, H3-3A, SLC60A1, WWP1, EFTUD2, CHEK1, CHRM3, GTPBP4, CDCA5, FLVCR2, ARL10, FH, CYLD, PRKACG, RMND5A, PTEN, TRIM25, TTC3, LNX1, IRAK1, ATRX, RAD17, TTI2, NFYA, EHD1, MGMT, PPEF1, PIDD1, CUL5, XPA, PDS5A, NUP107, VIM, METTL1, FZR1, PINK1, WRN, CIT, SBDS, TES, SAR1A, PRDX1, KIF23, ROCK1, AXL, CHD4, FGFR3, DCLRE1B, FBP1, YBX1, RYK, ATG101, NAA15, NR2C2, PHGDH, DOT1L, DDR2, BTF3, NMUR1, PELI1, ACKR5, ROS1, PCNA, ERG, GRK5, NSUN2, SNIP1, SLC22A15, PIH1D1, PRKACA, TFCP2, SPRTN, CRLF2, CWC15, DTX3, PGR, MMGT1, FLT4, HSP90AB1, HNRNPC, CTSB, MAS1, CPN1, NTRK1, SINHCAF, RBM25, SIRT7, AURKB, DHX9, SF3B1, CDH1, FPR1, XRCC1, SHC1, USF1, VCAM1, XRCC6, CHUK, USP18, MS4A4A, EGLN3, NOS2, AR, CDC42, YWHAQ, BAG3, DCXR, MBD6, HDAC6, AKTIP, SNRPD2, ATOH1, MSL3, UBQLN2, LARP7, COQ8A, CLEC4E, SSR2, FAF2, MAP4, MGARP, P2RY10, TMPRSS2, CHD1L, LPAR4, NUDT5, SSRP1, ACVRL1, CUL1, USP22, TSPO, STIP1, EMD, TRA2B, ZBTB7A, TOP3B, BECN1, FAM161A, GTF2I, XRCC5, IKBKG, PRKDC, GZMB, RUVBL1, SRSF10, TINF2, KLRD1, UFL1, KDF1, RANBP2, ESR1, SUMO2, CSNK2A1, UBR5, UCHL3, MN1, SYNJ2, MRE11, AVPR2, ANLN, TBC1D28, PLK1, ERBB2, ISG15, PRC1, GRK6, NOTCH1, PHLPP1, RPS11, RBM39, CHD3, ADAM7, ARAF, PNKP, HDLBP, ASXL2, SMC1A, PHB1, HEXIM1, HSPA8, HMGA2, RBM14, DCLRE1C, SAR1B, LTC4S, ELAVL1, BAD, BZW1, KAT5, EZH2, RHOF, YAP1, UBAC2, HELLS, CBLL1, NPY2R, UBE2I, SUPT16H, HSPB1, RNF113A, HLA-DQB1, SRRM1, TIPE1, SNW1, TELO2, PIM1, JAK3, DYNC1H1, EPHB2, THOC6, COPS5, GPR45, DNAJC7, GRM2, CDK9, POU2F1, CXCR3, MOB3C, SRP14, LMBR1L, TMPRSS11B, SLC25A1, MYC, CDK2, NHEJ1, MBP, CD274, HIF1A, LRRC25, CTCF, RAD18, ECT2, MAGEA8, FKBP8, MAX, PLA2G4C, PRKAA2, KIF14, KIAA1217, CD80, RAD21, SOCS1, WDR76, ACE2, SUB1, METTL14, MDC1, NCF4, ANAPC2, BCL2L1, NFYC, SMC5, ASXL1, NCF1, PRKACB, BIRC5, UPF1, ABL1, H2BC21, JUP, MAPK9, PWWP2B, DCK, MEX3C, NFATC2, CSNK1G2, CUL7, FURIN, P2RY6, CTDP1, POLR2H, HDAC5, HDAC3, YY1, RNF123, TIAM2, MLNR, IGF1R, NEK4, PPP1CA, CDK4, TOLLIP, ANXA2, RRM2, LYN, UNC45A, EGFR, ATR, CASP3, MECOM, TNFSF13B, GCN1, UBXN6, PTER, TACR3, SFPQ, THRA, CHRM4, HSP90AA1, RHOA, CCDC8, ZNF746, TERF1, H2AC4, GPR55, TOP1, CLN3, MAU2, NAAA, SIRT6, STAG2, SF3B2, GTF2H2C, RPS6KA2, NINL, MLH1, ZEB1, GATA4, CTSS, SRSF2, ASB5, FLII, OPALIN, ATXN3, DPP4, FGFR2, BIRC3, PRKAG1, TRIM67, KIF20A, ATM, POU5F1, HNRNPA1, CDC73, PLRG1, STYK1, CDC25B, CTNNB1, RNF8, EIF4EBP1, DCPS, LRRFIP1, KBTBD4, BCL2L14, TRIM37, HDAC11, E4F1, THYN1, COPE, SLC15A1, PFKFB4, CTSL, CALR, PLEKHA4, CIB1, MTF1, RELA, SF3B6, USP14, SETD1A, FLT1, DDA1, AP2M1, USP5, CHD1, PUF60, RAB5A, SRF, IL18, NIPSNAP2, CAMKK2, MSH6, DFFA, ADRB2, RNF144A, EED, XRCC4, LIG4, PTH2R, LMNA, TTI1, LMTK2, TGFB1, ALOX15, TRIM29, RNF20, NR1H4, RECQL5, ELP1, NAA40, UBA6, MTA2, SP1, IKBKB, BCAT2, NFYB, ADCK2, NUP85, BMI1, RASSF1, ZRANB1, RBBP8, OPN4, PTGES3, HOXB7, AP1B1, RECQL4, DDRGK1, U2AF2, RPA2, LRRC31, SMARCA5, CLDN18, EFNA4, CIC, CHAF1A, DDX5, NEIL3, MST1R, AKT2, KDR, KAT8, H3C6, SNRPD1, SMAD3, CRY2, H2BC3, PBXIP1, ADAR, DLST, MYCN, DNAJA2, NRBP2, MAPK8, HSPA5, SNRPA, YBX3, CHMP4B, ANKRD55, RUFY1, IL13RA2, STK32C, GABRA1, PMS2, MCM2, RBX1, CDK5RAP2, BMPR1A, TPTE, NFX1, CWC27, FANCD2, PSKH2, HLA-A, MTNR1B, TMEM41B, EMC2, SSTR4, MTOR, ZC3H7A, HDAC2, RIOK1, HSF1, PDGFRB, PAGE4, NRXN1, EIF2S2, BAP1, LMTK1, C1D, HMGA1, STAU1, SAP25, POMK, LGR4, RPA1, SMC3, SNF8, EIF2S1

Column: 41420_2025_2382_MOESM3_ESM.xlsx-BioGRID_DNA-PKcs_-_jan24-AAR2_1
Genes (665): STK32C, WDR5, HSPB1, NEIL3, KDR, RBMX, SLC25A1, ABL1, PINK1, H3C6, SYNE2, HDAC2, EMC2, FLT3, GPR45, SRSF1, CHMP4C, NUP35, SIRT6, CSNK1A1, NFYB, TRIM28, TOP3B, SMAD3, CLN3, PKMYT1, ZEB1, DYRK2, H3-3A, RNF123, WDR76, PPP6C, PDGFRB, MMGT1, MKNK1, FPR1, NOS2, ATR, NMUR1, CIB1, SP1, STYK1, STIP1, CLEC4E, RUVBL1, HNRNPA1, RPS6KA2, CTPS2, ELK1, IGF1R, SKI, GTF2H2C, PRDX1, POLD1, PHGDH, PUF60, SF3B2, RELA, ACE2, EIF2S1, AIRE, SLC15A3, CREM, DDR2, FLVCR2, NCF1, MAPK9, GTF2I, NINL, SF3B4, PAN2, TSPO, CDC42, PRKDC, RTCB, CDK9, SFPQ, MAPK4, FZR1, CPN1, CXCR3, U2AF2, LOXL2, MS4A4A, FLII, YAP1, ERBB2, HIF1A, ANKRD55, CUL7, SMC3, DCK, ACTL6A, SAP25, KLRK1, P2RY10, HEXIM1, SSTR4, NFYA, CTSL, CDC5L, ACVRL1, LIG4, PGR, AR, CLEC4D, RIPK4, AKT2, NUP107, PPEF1, SUB1, MAU2, PPP6R2, PELI1, ANAPC2, MERTK, USP22, UNC93B1, NEK4, TRIM25, EPAS1, LRRC31, ATM, KDF1, CASP3, SNRPA, NCOA6, HLA-A, RMND5A, FBP1, NSUN2, FLT4, DTX3, GABRA1, NUDT5, PRKAG1, BIRC5, MN1, PRKACB, DCXR, THRB, ADAR, PDS5A, NPY2R, BCL2L14, EP300, FLT1, LMNA, ERG, HLA-B, UHRF2, PAGE4, HLA-DQB1, NAA40, MAX, IKBKG, DHX9, IKBKB, LAMC3, OPALIN, CDK2, ASB5, JAK3, SRSF2, MAP4, DCLRE1C, BCAT2, KAT2A, DGCR8, AKT1, PTEN, MST1R, WWP1, RBBP8, MAGEA8, POMK, GRWD1, DUSP2, ZBTB7A, PLRG1, SF3B1, IL18, ELAVL1, RBM14, ISG15, GATA4, FAM234A, PCBP1, PNKP, SRSF10, SNRPD3, METTL1, VHL, HDLBP, RECQL5, GCN1, PPP1CA, APEX1, TRIM67, CHUK, MDC1, LRRK2, DOT1L, DDRGK1, CHD4, TMPO, SYNJ2, KCTD9, TRIM29, DFFA, STAU1, METTL14, GRK5, FKBP5, EIF4EBP1, ARAF, SNRPA1, FH, HDAC5, CHAF1A, ILF2, AURKB, SNW1, TMPRSS2, TBC1D28, CHD1, AKTIP, LMBR1L, JUP, KLRD1, UBXN6, UFL1, NIPSNAP2, CAMKK2, RNF8, RUFY1, ROCK1, FAF2, SRP54, NAA15, CYLD, HMGA2, DPP4, PRKAB2, GPR17, THYN1, TCF7L2, DRD4, SMAD2, PARP1, SSRP1, TRIM33, NTRK3, BSG, XRCC5, PLEKHA4, WRN, CD80, PLA2G4C, POT1, EDA, RPA2, MLH1, RIOK1, ELP1, H2AC4, PBXIP1, CBLL1, NRXN1, BAD, OBSL1, AIMP2, H4C1, RASSF1, CHRM4, CHEK2, BMI1, HSP90AB1, UCHL3, CDC73, NFATC2, TFCP2, BAG3, XRCC6, RAD21, CALR, SRRM1, TIPARP, RNF4, TNFSF14, RAD18, YBX3, UBE2O, MAS1, SNAI1, CWC15, NHEJ1, TOLLIP, GSK3B, H2BC3, H1-1, EIF2S2, OPN4, ATP1A1, ATG4C, LMTK1, SAR1B, ARHGEF6, HDAC6, MTF1, ARNT, PTH2R, TPR, BECN1, EZH2, THOC6, RPS11, CDCA5, CD274, TMEM41B, ADCK2, PRKACA, AHSA1, EHD1, ARSF, H2AZ1, FBXW7, MEX3C, SMC1A, DDA1, PRPF8, TGFB1, CSNK1G2, VRK1, AXL, LTC4S, SMARCAD1, HSPA5, RBX1, CDK4, SPRTN, BTF3, TOP1, MOB3C, LMTK2, NTRK1, TRIM37, CRLF2, FN1, H2BC21, AGR2, CTNNB1, CIC, BRCA1, P2RY6, PCNA, CWC27, RNF20, TPT1, BMPR1A, RPS6KA5, POU2F1, FGFR3, HDAC3, DCLRE1B, UPF1, ANXA2, ZNF598, MAPK8, HSP90AA1, SINHCAF, MCM2, VIRMA, ZC3H7A, MBP, THRA, UBE2I, GSK3A, TERF1, RAD17, PRKAA2, IQCB1, SUPT16H, SNF8, ADAM7, CTSB, PIH1D1, BZW1, CRY1, NUDCD2, SETD1A, MSH6, TTC3, ALOX15, MATR3, USP14, POU5F1, NR2C2, KIF23, UNC45A, ACIN1, STK38, DHX38, TPTE, PRKN, DGCR2, BCL2L1, ZNF746, CCNF, HOXB7, ADRB2, ECT2, IRAK1, ASXL1, FGFR2, PLK1, RFC2, PFKFB4, SEC61B, XRCC1, FOXC1, ATRX, TOP2A, TIPE1, FOXRED2, UBQLN2, KLRB1, CRY2, CDH1, HELLS, UBA6, LRRFIP1, MYCN, KIR2DL4, IFITM3, GTPBP4, MAP2K7, EFNA4, H3C1, AUP1, MECOM, COPE, SLC15A1, LATS2, NPM1, DNAJC7, NR3C1, COPS5, TTI2, PPP2CA, KIF20A, DUX4, NKX2-1, SBDS, PRKACG, GRM2, TELO2, CDC34, ANLN, RNF144A, WWP2, TTI1, HNRNPC, BAP1, NOTCH1, GPRC5D, PWWP2B, DCPS, PRPF19, TACR3, FBXO6, BRD4, MGARP, ILK, AP1B1, MTOR, AP2M1, MAP1B, ATOH1, EED, PRC1, PPP6R1, NCF4, CUL5, SMC5, TINF2, NBN, MTNR1B, RNF113A, ITFG1, PHB1, CTCF, SRP14, SLC22A15, ARL10, DNAJA2, KAT5, CHD1L, HDAC11, DIAPH1, BRD7, YY1, HSF1, MYLK, C5AR2, RYK, EGLN3, RECQL4, LYN, ATXN3, CLSTN1, HMGA1, FAM161A, ILF3, EMD, CTDP1, SAR1A, PPP6R3, SNIP1, FLNA, CHEK1, IL13RA2, RUVBL2, THUMPD3, MRE11, CFTR, SNRPD2, ZRANB1, CHMP4B, CDC25B, BIRC3, POLR2H, CDC25A, EFTUD2, YWHAQ, TYRO3, JUN, ATRIP, UBAC2, DYNC1H1, MGMT, PHKG2, ITGA4, EMC1, CHRM3, YBX1, H2AX, PIM1, NAAA, COQ8A, MTA2, EIF2S3, ATG101, RANBP2, DDX5, PTER, SF3B6, ADAM11, DLST, ANKRD28, CUL3, LARP7, PRMT1, PSKH2, SUMO2, FANCD2, CLDN18, E4F1, CCDC8, LGR4, CIT, UBR5, H1-2, SNRPD1, MSL3, FKBP8, METTL3, RPA1, AVPR2, TP53, SLC5A5, TEK, KIF14, RPA3, GZMB, SSR2, CCNB1, EIF5, ESR1, DCAF1, CSNK2A1, NUCKS1, RICTOR, MYC, EPHB2, RBM39, SMARCA5, PHLPP1, SLC60A1, EGFR, MLNR, RRM2, USP18, PIDD1, RHOF, PDX1, TNFSF13B, C1D, SIRT7, LNX1, TIAM2, PTGES3, CDK5RAP2, NUCB1, NRBP2, SOCS1, PTPRU, SHC1, ROS1, TRA2B, KBTBD4, TMPRSS11B, USP5, VIM, PTPN12, CLK1, GPR55, NR1H4, CHD3, CENPA, HSPA8, NFYC, VASN, PMS2, LPAR4, ACKR5, AICDA, ASXL2, NUP85, VCAM1, XPA, MBD6, GRK6, LRRC25, NFX1, NUPR1, XRCC4, HDGF, RAB5A, CUL1, SPDL1, TES, RPS6KL1, POLL, RHOA, SRF, CTSS, KIAA1217, FURIN, USF1, KAT8, EPHA1, RBM25, STAG2, NCF2
